Paper: PMC6356901
Gene lists read by software from the paper's tables and supplementary files (Rummagene). Names were converted to human gene symbols, whatever the organism studied; row order is not kept.

Column: cells-08-00067.nxml--Protein_Name
Caption: some enzymes are not presented. Ortholog identity scores were determined as described in supplementary **Table A3**  Comparison of the yeast and human purine pathway enzymes depicted in Figure 1. Identity and similarity scores were obtained from the ProteomeTM platform [64]. For each enzymatic activity, only the best score obtained between yeast and a human ortholog was shown. Protein coverage refers to the fraction (%) of the entire protein (the smallest of the two orthologs) used in the alignment for determination of identity and similarity scoresRMM2RMM1ADSLPRPS2NME2IMPD2PRPS1ATICAK2ADSSPNPGUK1AMPD2GARTAPRTGAHADK1GMPSATASE/PPATPFASHGPRTPAICS
Genes (43): ADA, ADK, ADSL, ADSS2, AK1, AK2, AK3, AK4, AK5, AK6, AK7, AK8, AK9, AMPD1, AMPD2, AMPD3, APRT, ATIC, GART, GDA, GMPS, GUK1, GUK2, HPRT1, IMPDH1, IMPDH2, NME1, NME2, NME3, NME4, NME5, NME6, NME7, PAICS, PFAS, PNP, PPAT, PRPS1, PRPS2, RRM1, RRM2, RRM2B, XDH

Column: cells-08-00067.nxml--Human_Protein
Genes (18): ADSL, ADSS2, AK2, AMPD2, APRT, ATIC, GART, GDA, GMPS, GUK1, HPRT1, IMPDH2, NME2, PAICS, PFAS, PNP, PRPS1, PRPS2

Column: cells-08-00067.nxml--Gene_Name_Location
Genes (5): ADSL, ATIC, IMPDH1, PNP, PRPS1
